Paper: PMC12370967
Gene lists read by software from the paper's tables and supplementary files (Rummagene). Names were converted to human gene symbols, whatever the organism studied; row order is not kept.

Column: 43856_2025_1068_MOESM7_ESM.xlsx-Sheet1-Symbol
Genes (901): AAMDC, ABCA7, ABCB11, ABHD11, ABHD12, ABHD8, ABITRAM, ABR, ACKR2, ACKR5, ACOXL, ACSBG2, ADAMTS18, ADAMTSL5, ADD2, AFF1, AGA, AKAP13, AKAP6, AKT1S1, AKT2, ALDH3A2, ALDH8A1, ALG3, ALG9, AMBP, AMOTL2, AMPD2, AMPD3, ANAPC11, ANGPTL8, ANK3, ANKLE2, ANKMY2, ANKRD29, ANKRD40CL, ANKRD42, ANKRD54, ANO10, ANXA8, APBA1, APBB1, APC2, API5, APOA1, APOA5, APPL2, ARAP1, ARF1, ARHGAP23, ARHGAP33, ARHGAP9, ARID1B, ARL10, ARL16, ARRDC1, ARSD, ARSI, ARSK, ASB12, ASL, ASNS, ASPHD1, ASPSCR1, ATG7, ATIC, ATP5F1B, ATP6V0D1, ATPAF2, AUTS2, B9D1, BAIAP2, BATF2, BAZ2A, BBX, BCKDHB, BCL6, BCL7B, BCS1L, BECN1, BEST2, BGN, BID, BLVRB, BORCS8, BORCS8-MEF2B, BRD8, BRF1, BRI3, BRMS1, BRPF1, BTBD2, C12orf75, C20orf144, C20orf204, C21orf58, C22orf15, C3orf62, C6, C8B, CAAP1, CACFD1, CACTIN, CAD, CALCA, CAPN10, CAPN3, CARD14, CARM1, CARMIL2, CASK, CASTOR1, CAVIN3, CCDC138, CCDC200, CCDC33, CCL23, CD200, CD276, CD82, CDC45, CDH18, CDH5, CDIP1, CDO1, CELA2B, CEP170, CFAP44, CHAMP1, CHAT, CHCHD5, CHMP4A, CHRAC1, CHRNA7, CHRNG, CHST13, CHURC1-FNTB, CIMAP1B, CIMIP7, CKB, CLASRP, CLCN2, CLEC18C, CLEC2L, CLPB, CLPS, CLTRN, CMTM5, CNBP, CNGA1, CNOT8, CNTNAP3B, COG8, COL17A1, COPS6, CORO1A, COX8A, CPLX2, CPNE7, CPOX, CPQ, CPSF1, CRACD, CRCT1, CREBBP, CREBZF, CRELD2, CREM, CRYZL1, CSNK1E, CSNK1G2, CSNK2A1, CSRP1, CST1, CTBP1, CTDSP1, CTNNA1, CTNNA2, CTRB1, CTRB2, CTTN, CXCL1, CXorf51A, CXorf51B, CYB561, CYGB, CYP2S1, D2HGDH, DAP3, DBH, DBNL, DCD, DEF8, DEPDC5, DHPS, DHRS4, DHRS4L2, DHTKD1, DHX36, DHX58, DIO2, DIS3L2, DMAC2, DMD, DNAAF3, DNAJC18, DNAJC19, DNASE1, DNMT3A, DOCK6, DOT1L, DPCD, DPEP1, DRC3, DUSP13B, DUSP22, DUSP28, DUSP29, DYNLRB1, DYNLRB2, DYRK1B, E4F1, ECE1, ECEL1, ECI2, ECPAS, EDEM2, EEA1, EFNA5, EHMT1, EIF1AD, EIF2AK4, EIF2S3, EIF3G, EIF4A1, EIF4G2, ELL2, ELP6, EMC10, EML2, EML6, ENO4, ENTPD7, EPB41L3, EPB42, EPHB1, EPHX4, EPN1, ERI1, ERRFI1, ESPN, ESPNL, ESRP1, ETS2, EVA1A, EVI5L, EWSR1, EXOC3L4, EXOG, EXTL3, FAAP100, FAM153A, FAM167B, FAM171A1, FAM181A, FAM217A, FAM221A, FAM241B, FAM53C, FANCA, FANCC, FASLG, FASN, FEM1B, FERMT2, FGFR1, FHL1, FHOD1, FLII, FNDC5, FOS, FRMPD1, FSD1, FTHL17, G3BP1, G6PC3, GAD2, GADD45B, GALE, GALNT12, GALNT13, GALNT8, GAR1, GARNL3, GBF1, GEM, GGT7, GH1, GH2, GHRH, GK, GLB1, GLI2, GLI3, GLIPR1, GLS2, GNA11, GNPTAB, GPC1, GPR137, GPS1, GRHPR, GRIN2A, GRN, GSC, GSKIP, GSS, GTF3C2, GUSB, GXYLT2, H3-3B, H3C8, HAL, HAS3, HAUS2, HAUS4, HBP1, HBQ1, HDAC5, HDDC2, HELZ, HES2, HGS, HGSNAT, HJURP, HMGCR, HNRNPA1, HNRNPH1, HOMER2, HOOK2, HORMAD1, HSD3B1, HSD3B7, HSF1, IDH1, IDNK, IFI30, IFIT2, IGFLR1, IGSF8, IKZF2, IL17C, IMPA2, IMPDH1, INPP4B, INPP5F, INPPL1, INTS10, INTS15, INTU, IRF1, IRF3, IRF8, ITFG2, ITGAL, ITGB1, IVD, JAM3, JOSD2, JRK, KANK2, KASH5, KCNG1, KCNIP1, KCNMA1, KCNQ2, KCNT1, KCTD13, KCTD19, KCTD7, KHSRP, KLHL23, KLHL24, KLK10, KLK12, KLK7, KMT2B, KRI1, KRTAP19-2, KRTAP19-4, KRTAP19-5, KRTAP19-6, KRTAP19-8, KRTAP20-1, KRTAP20-3, KRTAP21-2, KRTAP27-1, KRTAP6-2, KRTAP6-3, LAGE3, LAMA4, LAMC3, LAMTOR4, LCE1F, LCE6A, LDLRAD1, LETM2, LGALS14, LGALS2, LHX2, LIPT2, LMNA, LNPK, LOC102723407, LOC128092246, LOC128092247, LOC128125816, LONP1, LONP2, LPIN2, LRP1, LRP2BP, LRRC14, LRRC32, LRRC43, LSM10, LST1, LTBP4, LYPD6B, LYPLA1, LYRM9, LYSMD4, LYST, MAEA, MAFG, MANBA, MARCHF10, MATK, MAU2, MBP, MCF2L2, MCM3, MDFI, MDGA1, MDM4, ME3, MECP2, MED12, MED16, MED24, MED26, MED31, MEGF8, MESD, METRN, METRNL, METTL1, METTL14, METTL25B, METTL5, MICAL1, MICOS13, MIEF2, MILR1, MKLN1, MKS1, MLEC, MLN, MLXIP, MMP17, MMRN2, MMS19, MON1B, MPDU1, MPP1, MPP2, MROH2A, MRPL27, MRPL28, MRPL43, MRPL49, MRPL52, MRPS12, MS4A7, MSI2, MTBP, MTFR1L, MTUS2, MUS81, MUTYH, MVP, MYBBP1A, MYCBPAP, MYO15A, MYO9B, NAA38, NAPA, NASP, NAT16, NCAPH, NCK2, NDRG4, NDUFAF6, NDUFB7, NDUFB8, NEU3, NFKBID, NFS1, NFYC, NHSL1, NICOL1, NIN, NIT1, NKG7, NLRC5, NME3, NMNAT3, NOL4, NOSIP, NOTUM, NOXA1, NPDC1, NPFF, NPIPB12, NPM2, NPR3, NR4A1, NR5A1, NR5A2, NRF1, NRP1, NSRP1, NSUN6, NUB1, NUCB2, NUDT18, NUP58, OAZ1, OBSCN, OGFOD2, OR6V1, OSBPL2, P2RX5, P2RX6, PALLD, PAM, PARD6A, PARP6, PBRM1, PCBP3, PCGF3, PCNX4, PDE2A, PDIA2, PDZRN3, PEPD, PEX11B, PEX5, PFKM, PGAP2, PGBDF, PHF12, PHF20, PHKB, PIGL, PIGQ, PIGX, PIK3C3, PINLYP, PINX1, PKD1, PKN1, PLAA, PLAUR, PLB1, PLCXD1, PLD1, PLD3, PLEKHB1, PLEKHF1, PLEKHH1, PLEKHM1, PLOD3, PLPPR2, PLXNB3, PML, PMM1, POLG, POLR2B, POLR2E, POLR2J, POLR2J2, POLR2J3, POLR3E, POLRMT, POMT2, POP4, POPDC3, POTEF, POTEG, POTEH, POTEI, POTEM, PPCS, PPFIA4, PPFIBP2, PPP1R12A, PPP1R13L, PPP4R4, PRDX1, PRICKLE1, PRKAR1A, PRKCSH, PRKD1, PRMT2, PRODH, PROSER3, PRPF19, PRPF39, PRRG3, PRX, PRXL2B, PSEN2, PSMB3, PSMC3, PSMD7, PTK2B, PTK7, PTPMT1, PTPRE, PVALEF, PYCARD, PYCR1, PYM1, R3HCC1, RAB14, RAB27A, RAB5A, RAC1, RAC2, RAD51D, RAD54L, RAD9A, RAI1, RALGDS, RAMP1, RAP1B, RARA, RB1CC1, RBBP8, RBIS, RBKS, RBM19, RCC1, RECQL4, REEP2, RETREG2, REX1BD, REXO2, RFLNA, RFX2, RFX4, RGS6, RGS8, RGSL1, RHOJ, RIC8A, RIN1, RIPOR1, RMND5B, RNASEH2B, RNASET2, RNF135, RNF182, RNF40, RNF8, RNPEP, RPL30, RPTOR, RRP12, RSPH14, RTN4R, RUMY1, RUNX1T1, RXRA, S100A12, SAG, SAP18, SBF1, SCAF11, SCARB2, SCGB2A1, SCIN, SCN1B, SCP2, SCPEP1, SCYGR2, SCYGR3, SCYGR4, SCYGR5, SCYGR6, SCYGR7, SCYGR8, SDHAF2, SEMA4G, SENP8, SEPTIN7, SEPTIN9, SERPINH1, SFR1, SGCA, SH3BP2, SH3GLB2, SHC2, SHC4, SHLD3, SIAH2, SIL1, SINHCAF, SIRPB1, SLC11A1, SLC12A9, SLC14A1, SLC19A3, SLC1A5, SLC22A12, SLC25A23, SLC25A35, SLC25A39, SLC26A1, SLC2A9, SLC30A5, SLC38A7, SLC39A13, SLC45A2, SLC4A3, SLC4A5, SLC67A1, SLC9A5, SLTM, SLURP1, SMAD5, SMC1A, SMG7, SMPD2, SMYD5, SNAP91, SND1, SNRPD2, SNX31, SOWAHD, SPACA6, SPDL1, SPPL2B, SPTLC3, SRRM1, SRSF6, ST3GAL3, STARD10, STARD6, STAU2, STIP1, STK11IP, STK31, STX4, SULT1A3, SVIL, SYCN, SYF2, SYT12, SZT2, TAOK1, TARDBP, TBC1D16, TBC1D24, TBC1D9B, TCEA2, TCF12, TCP1, TCP11, TDRD6, TEDC2, TERF2, TEX14, TEX19, TGIF1, TGIF2, THTPA, TIAM2, TIMM17B, TK2, TLX1, TMCC1, TMED2, TMEM101, TMEM130, TMEM208, TMEM234, TMEM243, TMEM247, TMEM40, TMEM41B, TMEM63C, TMEM89, TMSB4X, TNFAIP1, TNK2, TNPO2, TNRC6C, TNS3, TOGARAM2, TOLLIP, TOP3B, TP53, TP53I13, TPM3, TPRA1, TPSAB1, TPSB2, TPSD1, TRAF4, TREM1, TREM2, TREX1, TRIM2, TRIM45, TRIM8, TRMU, TRNT1, TSGA13, TSLIG3C, TSPAN4, TTC28, TTC36, TTYH2, TULP4, TUSC1, UBE2Z, UBE3D, UBXN6, UCP3, UQCRC2, URGCP, USF1, USP10, USP13, USP24, USP36, USP50, USP7, VAMP3, VARS1, VAX2, VPS16, VPS25, VPS28, VPS35L, VPS53, VRK2, VTN, VWA3A, WDFY3, WDR74, WDR90, WIPF2, WSCD1, WT1, WWOX, XPOT, XRCC3, XXYLT1, XYLT2, YIF1B, YIPF2, YIPF4, YWHAE, YWHAH, ZAP70, ZBTB38, ZC3H12D, ZCCHC7, ZFYVE19, ZIM2, ZNF202, ZNF212, ZNF254, ZNF365, ZNF395, ZNF414, ZNF419, ZNF440, ZNF516, ZNF586, ZNF599, ZNF687, ZNF724, ZNF784, ZNF814, ZSCAN2, ZSCAN26, ZSWIM7
